Source: Rummagene, which extracts columns of genes from supplementary tables. Genes are given as human symbols even where the study used another organism, and not in the table's order.

Genes (6): JCHAIN SOD1 IL16 FBP1 B2M CD3D
Column: 1753-6561-5-S4-S12.nxml--Unnamed_0
Caption: whose levels were significantly modulated during primary or secondary E. acervulina infections (B2M, CD3D, FBP**1**)  Comparison of microarray with QRT-PCR dataGene symbolB2MCD3DFBP1IGJIL16SOD1

Paper: PMC3108206
